Source: Rummagene, which extracts columns of genes from supplementary tables. Genes are given as human symbols even where the study used another organism, and not in the table's order.

Genes (1297): LRRC3B NBAS PIP MYT1 SYNPO2L USP3 RTN3 SLC16A7 STIM2 SPEM1 AGTPBP1 CHRNA6 ALG10 NRN1L LIMA1 MMD CDH12 FOXL1 CDH17 SLC6A17 KITLG OR2V2 SYNDIG1 TRAIP SETBP1 URM1 TENM3 ZNRF4 RAC2 HARS1 CDKAL1 CLDN5 SLC12A2 CYP7B1 PBLD FCHSD2 OR4X1 FBXO15 DGKA DISP1 RBFOX3 MTMR3 POLR3C CNTN5 CLNK SERPINE2 PLEKHB1 ZNF839 CTSA GRIK2 SERPIND1 EML3 HRAS PTK2B FRMD6 CCDC40 STARD3NL GP9 TRPC3 JRK CTNND2 UGT2A1 SCUBE2 MSRB3 ALX1 CTNNA3 NOX5 ZPLD1 ZNF784 XIRP2 TOR1AIP2 CLSTN2 ZBTB10 LPAR6 SYNRG RNF151 RIBC2 CHCHD5 CABIN1 USP37 NKX3-2 NSUN3 TLE1 LMNTD1 EFCAB11 PLB1 UQCC1 PRRX2 ITM2C CERK TNS1 TMEM117 XKR6 CRAMP1 LRIF1 NCAM2 RRP7A MCPH1 LRIG3 TRIP11 MAP3K5 HPCA TMCO2 SRRM4 SERHL2 MCFD2 PXDN FSTL5 EFCAB9 H2BC26 NCR1 FEM1A RANBP9 SYCE2 CELF1 SRGAP3 SRP72 NIPAL1 ATP6V1G3 XPO4 BPIFA3 CCSER1 TESC TFAP2E CDC14A KALRN RAB5C ST3GAL5 MAPK10 GRIK5 RBM39 BCHE PBX3 PRAG1 ASCL1 PKHD1 CCDC27 ZFHX3 EPHA3 NPC1 CD48 SCRT1 TSHZ1 PXN GGT1 WDTC1 KCNJ3 OR1K1 RUVBL1 IZUMO3 MB GSG1L PARG ADGRL4 PRRT4 PGBD1 KCNIP4 KYNU SNTG1 GABRG1 SEC61A1 PCDH17 RAD23B CRYBG1 ATG5 DEFB114 IQSEC1 KCTD19 SSBP1 COA1 SPP2 ANKRD34C PRTG AQP7 FBLN7 NDUFA2 DLGAP1 SETDB1 CNTN1 RPE65 CPM SLC16A9 PTPRU GMDS DRC1 ART3 MICAL2 RNF150 MEOX1 CLDN12 MX1 MBD2 CNBP SGCG CBLN3 LPP NCOA6 TTC3 SH3RF1 GATB SLC66A2 NPY5R SNRPC FOXI3 MPV17 HOXB8 HYDIN CACNG2 ZNF365 LURAP1L ADGRB3 WDR55 SLC37A1 BTF3L4 PCMTD2 STEAP3 KCNN2 TNPO3 AJM1 NFATC2 GLI3 BACH2 ATP1A3 KLF17 EYA1 HIF1AN SCAF4 ZNF169 TAFA2 CHAF1B GRM5 LCAT SPEF2 CDK9 PSMB7 SEMA3C OR9Q2 MS4A13 KIAA2012 ZNF280D SOBP QDPR ANAPC10 DYDC2 RMC1 GBP4 GBE1 GALNT8 ANKRD26 IQCF1 OR5L1 RND3 TPO SPEM2 RNF19B P2RX3 NVL CPNE4 CGRRF1 GSX2 NDST4 MMRN1 GDAP1 SLC9A3 MAGI2 TRPC7 CTIF UQCRQ VAMP4 FBN3 TRAPPC9 MGMT ARID5B CCBE1 OR5C1 GPR132 KDELR2 PREP MLN STN1 SLC4A5 EPHA7 DMRTC2 SKOR2 ARAP3 VEPH1 MAPKAPK3 LRIG2 WIF1 HNRNPA3 TNKS GM2A MORC3 NDUFB10 SAR1A ZSCAN26 SENP8 CCDC127 ZNF521 ADCY2 SCP2 SLC16A1 KIRREL3 WDR97 VSIG10L2 AQP8 PAK5 APLNR NPLOC4 CHODL NMNAT1 SPAG6 TMT1B TXN MTUS1 NRXN3 TMEM132C PLTP KAZN THEMIS ODF4 FBXO4 NR2E1 CDH18 FAM3D TBC1D22A TICAM1 SUGCT DYDC1 ZCCHC3 TES RIPOR1 RDH10 MAP1B SLC35D1 GRIK1 CA10 UBE2F MARCO OLFM1 SERTM1 LDLRAD4 ABHD17C TNFSF9 RANBP17 KRABD2 DOCK4 CFAP74 CHD9 ROM1 PPP1R1C HES1 NBEAL1 SIGLEC15 NFS1 TMSB10 NAA35 SP3 GPR22 ANKRD46 RAPGEF6 ABHD5 CYP1A1 CBFA2T2 FARP1 AHCYL1 CNTNAP5 EXD3 FNDC5 FLRT2 TENT5A ACTN1 SYNE1 SYCE3 SNAPC5 DNAI1 MTA2 MACF1 CPED1 FRY NCOA1 CXXC5 TIPE3 PSMB10 TMED7 FAT4 IQCM KIFAP3 BTBD9 MMP24 COL14A1 FASTKD5 TRIM66 VARS2 SNRNP27 FHIT ANKRD50 ZNF691 KHNYN KLF7 ATRN EPHX3 AGMO GYS1 STIL TACR1 MIB2 SCHIP1 RPS11 ZSCAN10 POPDC3 PTPN9 RIMS1 IL18RAP CDH11 RUNDC3B DND1 CXCL13 JMY ECI1 ADAD1 SPAG4 NCKAP5 KDM4C INHBB DCUN1D3 GLRA3 AMOTL2 PHF3 ASTN2 NR3C1 KCNJ4 TTC39B N4BP1 FZD3 PYM1 UST PPP1CC RMI1 PKP2 LTBR CLK4 RHOU GOLM1 RPTOR TJAP1 H2AX BCL11B SIRPB1 CELF4 CEP112 CAPN5 PAM ANXA6 CRPPA MTF2 KCNMB2 NLGN2 RNPS1 ASXL2 OVOL2 LYRM1 RNF220 DYSF SLC2A12 ZFPM1 MLLT1 BRINP1 GOLIM4 NUAK1 CNGB1 ATL3 JOSD1 AK2 PIM1 ZDHHC18 ZMAT2 PCDH15 CORIN ELL CISH TRAPPC11 RNGTT FBXO2 TRIM65 ZNF227 RBPMS2 TM9SF3 PPDPFL CD2 POPDC1 NEBL CYSRT1 PRRC1 UNC13C AGBL4 DMTF1 ATG4C RBSN TULP4 GASK1B SPAM1 CRHR2 SNRPN PTPN12 RBBP8 SLITRK1 KATNIP SLAMF8 TARP RABL2B SFTPD DCAF8 GABRD CAPN13 CCDC171 GUCD1 CPSF1 DDO CTTNBP2 CD276 UBR4 FSIP1 TCFL5 FKBP8 KLHL25 SASH1 GLB1L3 TMEM68 AGRN CACNG3 PEDS1 EPN2 ITIH2 KIFC1 EDNRA KMT5B KXD1 SCUBE1 RXFP2 AASDHPPT CCDC9 OXR1 GFAP RCOR1 ZNF226 WDR82 AGTR1 ELP2 NETO2 COL15A1 ATP8B1 ZCCHC24 FBXL6 PCDH9 SMCHD1 FOSB AP5B1 XCL2 CYP19A1 NIBAN2 HFM1 NUP54 IMPG1 CENPC PIP5K1B TMEM51 IL16 FBLIM1 CCDC102B TCERG1L NOL11 KCNIP3 RNF157 RPS26 CD200R1L FILIP1L TMEM243 GJB6 RNF13 CMSS1 SLC2A5 TGFBR1 RAPGEFL1 WDR49 SMYD2 DNMBP PRKN RP1L1 RIN3 INPP5A JAG2 CARF ABCC10 SIK2 PRKCH RUNDC1 FRMD8 PLAGL2 COL8A1 GALNT18 DIP2C CD164 MRPS35 ZNF580 DHX8 KBTBD3 SNRPD3 SPTSSA GCLC FANCF HSPH1 SLN MRPS15 OR52E8 ZFP64 SNX10 SPATA18 DEFB112 MINDY3 BLTP3A SPTBN5 CD70 AARD CDK19 BCKDHB NSG1 SLC38A10 FOXN3 HSF2 FANK1 CACNA2D3 NUB1 TSPAN10 JAZF1 DGAT1 SKOR1 RNF168 SLC30A8 RCL1 SEL1L ELFN1 CDH4 LRTM1 PRIM2 CKB DPAGT1 LHX8 DEFB115 PDE7A INTS7 DNAJC10 PSKH1 SEM1 ZNF804A KIF1A FJX1 ZNF408 PCDH20 P4HA3 TH ASCC3 ZNF205 CISD1 PMP22 POMC FTL HRCT1 SLC52A2 CSMD1 MYO1F IL12A RABL6 CRACR2A AMD1 GIGYF2 GYPA ESRRG TBC1D16 RERE RPL3L DGKB ATP6V1C2 SEMA3A TSN MBOAT1 UMODL1 THOC3 ARMC8 GALC CPT1C TWF2 UBE2D1 CNOT6 SUCNR1 NCAPG MAML2 TNFSF18 CRELD2 TMEM252 JADE2 DPY19L4 TMEM98 ZMIZ2 SLK GLRA1 TZMP1 P2RX2 MYT1L WWTR1 GDF10 SLC6A1 ISL1 NELFE TLE3 ABCA13 NOAZFP GPM6A CACNA1B PIK3R1 KIT ARIH2 RAPGEF2 TULP1 KDM6B RPAP3 SLC35B4 HMCN1 FAM168A GCDH TERB2 TRIQK GALNTL5 KCNN3 BTC LALBA TUNAR MYOZ1 PSIP1 SOCS1 SF1 TMCO4 HIPK1 GALNT9 POFUT3 TCF7L2 GPBP1 PRSS27 SLCO3A1 TG EFCAB14 CRY1 ANXA1 KLHL27 HSD17B6 RUFY4 ITPRID2 NEDD4L RPS19 OSTM1 KCNQ5 CUX1 AIF1 AKAP12 UNC5D IFT88 TAPT1 TMEM54 SNX7 RPL13A PPM1L TGFA P4HTM LRP1 LGSN TXLNB RAB28 LMO3 BCDIN3D CHRM3 IK SLC18B1 GADD45B GADD45G KCTD3 USP40 IL2RB ADAM29 TAS1R2 OR1B1 SERPINA6 HERC6 LSM8 PDCD2 CD5 TCF12 DEF6 RPRD2 IQCF2 TBC1D30 KCNK10 ZNF469 TTLL7 OPCML SLC35F4 EN1 TOMM22 ZNF648 THSD4 TENM2 ARID2 TMPRSS5 PAH LRRC36 PEX19 COBL GSTM1 ZNF536 TSNARE1 ODC1 HSF1 ZMAT4 POLDIP3 DAAM2 CBR3 XYLT1 CLEC4A PSCA RAP2A ANKRD17 PROSER2 MAPK3 NDUFS4 AREG GOLGA4 KCNJ6 FAM178B OPA1 PRKCE PPP1R36 PRKCSH SLC25A45 OR5K1 CDH2 GAREM1 SLC35E2B GYPC NFASC ITGB8 DIPK1A PHPT1 TMCO6 ST18 DXO RGS3 PLVAP SIK3 JMJD1C ARHGAP28 HHIP YIPF5 STARD13 PACSIN2 RAB43 PARD3B CSMD2 TBC1D5 PPM1M FMO1 ARHGEF5 TBL3 CES5A ADAMTS3 ZBTB20 GALNT16 SCMH1 CLMP EHBP1 POU4F1 GALNT12 DNAH5 NKX1-1 RAB11FIP2 SYT12 ABCA3 MMP19 CALML6 MYO18B TBX5 RNF222 ADTRP PHB1 DENND1A IGSF11 LYRM9 PDE9A LRP5 MAN1C1 PRELID2 KANK1 NKAPL ZC3H8 VAX2 ADGRL2 RWDD3 NIPA1 SLIT1 MIER1 CAP1 RALGAPA2 DMRTA1 GRK3 GRIK3 DGKH MILR1 PIK3R3 RPL26 ELMOD1 SDR39U1 ALG5 RB1CC1 IRF5 MAX CTNNA2 BLOC1S4 CATSPERQ CREB5 UBOX5 GABPB2 PATZ1 CFAP126 GNB1 MED13L ADO NINJ2 ITGB5 UBN2 GPR63 MYEF2 CPZ CEP170 BBS7 MAIP1 ARHGAP1 ADAMTS2 SLA SCN7A SLC22A16 NUDT14 DOLK FGF10 CHRAC1 METTL14 CHRNA7 PPP3CA SVEP1 FAAH ABR TARBP1 PTPN11 PDP1 BAZ2B GRID1 HARS2 MKRN3 STC1 PDE4D NOM1 C2CD2L UBAP1 SHANK2 TIAM1 CD83 ZNF592 CBL RGS8 ACAP2 SNX13 CFAP61 SPOCK1 SCGN TM6SF1 CCDC183 MYO1B RNF208 H2AC25 GALNT13 HS3ST3A1 SOHLH2 LYPD6 STRN4 CSTF2T RFX3 PLPPR4 FAM187A RAD51B SSRP1 CD37 TMEM108 INPP5F RBP7 PARP14 TCL1A NRF1 LLGL2 CRYL1 SERTAD2 SAP30L C4A SH2D3C TMEM132B FOXC2 EDC3 KSR2 ERG GNG7 RAB27B B4GALT3 LAMA4 SLC2A3 LYZL1 NGF ME1 SUN3 TSSK4 SLC25A13 TMEM192 ZP4 NXPH4 FIGNL2 CALCOCO2 ITGA9 GPR83 RARB FAABTP ITGB2 FOXD2 ALOX5AP PRR18 LIPG CHCHD3 CYP2B6 NSG2 MYH15 PHYHD1 ZNF622 SEMA4G TSLP EHD4 EXT1 HAO1 CDK11B RBFOX2 CCDC69 CNTNAP2 TULP3 ANKRD9 FSCB OR52E6 DAB2IP RHNO1 RETREG1 CPEB1 CPT1B GOLGA5 HCN1 ACER3 GALNT14 PGBD5 NUP188 WDR86 RASSF3 TSPAN32 POLE ITGA1 GMCL1 WEE2 CCDC82 POU3F3 KCNK9 MKLN1 EEFSEC SHB CBX4 PDXK ISY1 MED26 LRCOL1 HOXD1 DOCK9 MAST2 SF3A3 MANBA GMPS GLT1D1 HADHA PTPN3 PRDM1 NEK1 PDZD2 REEP3 ACTR3 NFIB LSM12 LZTS3 CRH PCDH7 AUTS2 CRACDL ADGRB1 FBXW8 KIF6 SCNN1A OTUD7B PI4KA PINX1 CHAT ABCB5 MMP24OS ZMPSTE24 ATP12A MX2 MGAT5 PHF21A TDRD10 DACH1 OXCT1 DMRTA2 GPAT2 SH3PXD2A ZKSCAN2 TMPO ZNF354A RBMS2 DOCK1 GSG1 RBM15 VWF GJB2 UBTD2 ZNF596 GTF3C6 ANK3 ALCAM WHR1 PEBP4 NRG3 CINP XKR4 AOC1 NXN SMAD3 CD14 PRKACB C1QTNF7 CCDC126 CDH19 RNF10 ARNT GJA3 PRKCZ SUSD2 COL9A3 CXADR COL11A2 CAMKV TXNDC16 ANXA2 TRIM21 PLEKHA8 TM4SF4 SLC5A3 PCSK5 BTBD1 ROBO1 NECAB3 ARHGEF12 ERC2 KLHL1 ANXA3 UTRN GNAO1 CAD NIFK DYM ADAMTS10 ECPAS PTAFR KLF1 UCHL1 PEX5L RPS6KA1 FAM135B ADCK5 LRMDA TMEM52 PID1 IL2RA KIF26A THAP2 ABI3BP IMMP2L FZD1 NECAP1 CDH23 RETREG2 STT3B PAPPA CDH10 CTPS1 NUP160 SOX5 SYT10 MSRB1 METTL24 SLC14A2 PLEKHG1 NEK9 ARHGEF15 VSTM2A ROMO1 SEMA5B TMEM50A TTLL6 TDRD3 MRTFA RESF1 TEAD2 MTAP EXOC3L4 MPPED1 REEP1 FZD5 KL EHD2 DCAF12 ANGPTL5 MAP4 TRPM5 TFCP2L1 ATL2 FBXL22 FST COMP SLC36A2 STX16 PKDCC HEXIM2 TSKS KCNG2 SFT2D2 KHDRBS2 SDC1 FOXP4 NEO1 CMC1 HELQ ROBO2 PDE5A GLI2 PIGG CLASP1 WIPF2 ARHGEF3 SLC28A3 FSTL4 DPP6 UBE2Q2 LPCAT1 INTS9 S100PBP TUSC3 FLVCR2 GATAD2B PABPC4L E2F1 TBC1D8 FTCDNL1 CBLL1 FOXF2 LNX2 LEMD3 SIRT4 CSMD3 MEGF11 GOLPH3 ZNF554 MICU1 ASB13 IFNGR1 MNS1 PLCL1 STK4 LDAH FREM3 SAXO1 KIAA0825
Column: 12864_2022_8512_MOESM2_ESM.xlsx-Table_S7_-_PBS_3-Table_S7_PBS_PSGs_detected_at_the_empirical_99th_percentile_threshold_level_by_comparing_Nigerian_cattle_vs_Euro-Asian_cattle_and_outgroup
Caption: with an average of ~ 4.87 × depth coverage that ranged between 4.33 to 6.**2**  Additional file 2

Genes (1336): GPAT2 SUN3 GYS1 DXO PDZD2 ZNF408 PYM1 OR52E6 ESRRG CHST3 SLC4A5 UGT2A1 AGBL4 MPRIP ATRN NECAP1 CSMD3 RANBP17 PCMTD2 IK PCDH20 CD48 CD5 FOXD2 CXXC5 LRIG2 UBN2 PID1 BTBD3 DAPP1 BLTP3A SLC2A9 MX2 LRIG3 HARS2 LLGL2 LAMA4 CTIF HEXIM1 NOVA1 VEPH1 PHB1 IGFBP7 PCDH7 MRPS15 SNTG1 NCR1 SMCHD1 MYH15 ITPRID2 NPHP3 NFS1 SLAMF8 ZFYVE1 PTHLH CMSS1 PRAG1 GALNT14 NFASC WIF1 EXOC3L4 PBX3 GPR22 MIER1 LMNTD1 PINX1 BTBD9 SETBP1 WEE2 PAM GNAO1 TUSC3 KALRN MMP19 FIGNL2 GFAP FBXW8 TBC1D22A TCL1A HAO2 DCAF12 CNGB1 CISD1 MED26 AREG PHF3 OPA1 SLC35E2B QDPR NDUFA2 RPRD2 ELFN1 LRIF1 BRINP1 GAREM1 RMC1 RFX3 HIPK1 SLN SNRPC RNF151 SCUBE2 RDH10 SEMA3C CATSPERQ CCDC183 GOLM1 TIAM1 NUDT14 PDXK CHRAC1 ZNF839 YIPF5 TXN ZNF691 KCNQ1 PSKH1 IQCF2 ME3 WWTR1 MAP4 SCNN1A LRRC3B SOBP SLITRK1 TRIM31 HAO1 TNFSF18 LRMDA CCSER1 CLDN12 TSNARE1 PMAIP1 KATNIP ASCL2 PTEN ARIH1 DDX50 MGAT5 CNTN1 ANAPC10 PLEKHA8 SCN7A PBRM1 PIGG CLEC4A ODF4 TNFSF9 SAE1 FSTL5 ADGRB3 CTTNBP2 WSCD2 MED13L TMCO2 DEFB112 TRPM5 PRKCZ OR1B1 CLDN5 PPA2 SIRT4 PEX5L NDUFB10 CYB5A CNBP ASXL2 GLT1D1 TLE3 SUGCT ZP4 LYRM9 ATP1A3 PTH2R DENND2A MAGI2 GPR83 TTC39B CRY1 KCNN3 ANXA1 TMEM252 CORO2B URM1 PEX19 ABHD5 TSPAN32 CSTF2T ARID2 ABCB5 NIPA1 NFATC2 OR5C1 XYLT1 ADAM29 CLASP1 NPC1 CDH19 TXNDC16 MAML2 ATP6V1C2 FEM1A KSR2 NETO2 RND3 FBXL7 MTIF3 CD200R1L TYSND1 USP40 APLNR FBXO2 EPHA3 SCRT1 RPS26 NEDD4L HDAC9 FAM187A ZNF784 FBLN7 PURB PDE7A ZNF280D CTNNA2 EDC3 KCNQ5 CLNK EHD2 GALNT18 PSMB7 KLHL27 FANCF SYNRG SERPINB11 NUP188 CMC1 PPP6C SEMA4G NXPH4 CFAP61 PPHLN1 KLF7 PTPN12 SEMA3D SPINK2 TBX5 KL C2CD2L LZTS3 ANKRD46 CHD9 FBXL22 TWF2 PLPPR1 KLF1 DYDC2 SF3A3 CCNYL1 THEMIS MAPK3 FZD5 ELP2 BTF3L4 CHCHD3 STN1 SKOR2 NUP160 NCKAP5 RTN3 ADCY2 RNF10 CAP1 SLC12A2 KANK1 COL15A1 PCSK5 SEC61A1 RNF19B KCNJ6 RBFOX3 AP5B1 GRIK3 DENND1A KCNK10 RNF150 OPCML CERK PPP1R1C HNRNPA3 SKOR1 MRAP2 PIP4K2A WHR1 NEO1 SASH1 UBOX5 TRAIP SAXO1 ATP6V1G3 KIFAP3 SORBS3 MMD GLDC RNF157 LRRC36 CRYBG1 ZMAT4 ZNF622 OR4X1 ARHGEF15 ZNRF4 OLFM1 DPAGT1 TMEM51 SLC4A2 PRRC1 NDST4 RAI14 KHDRBS2 NKX1-1 CNTNAP2 ANK3 WIPF2 GSG1 LNX2 DNAJC1 PLCE1 CBLN3 SIK3 SLC35B4 SNRPD3 GALC COL8A1 SPAST MAPKAPK3 INPP5F CDH4 SH3PXD2A ARHGEF12 TOMM22 RUFY4 TSLP SHANK2 CYSRT1 THOC3 NIBAN2 HSD17B6 ARID5B CACNA2D3 NGEF WDR82 NKAIN1 CD37 S100PBP RNF220 PIM1 EYA1 SUSD6 SPP2 RNF168 REEP3 LYZL1 CHAT ANO6 SRGAP3 NEK9 FTL KCNK9 CNTNAP5 EML3 GATB MYD88 PPM1L TNS1 UFL1 CASQ1 CAPN5 TFCP2L1 AGTR1 ARMC8 SLC38A10 SLC6A1 FJX1 TMEM68 SYNE1 RHOU OR9Q2 NXN ECPAS NBAS FBN3 LRTM1 MAX FBXO4 OGDHL GABPB2 OR5K1 CLMP VAMP4 CYP7B1 MFSD1 H2AX ROBO2 ART3 ZFPM2 NKAPL CAPN13 FILIP1L UBTD2 C4A TBL3 P4HTM SH3RF1 SOX5 RHOBTB2 EPHA7 WDR49 KRABD2 CBFA2T2 SHC4 HYDIN PRELID2 FAM168A HSF2 PDCD2 NHLRC3 LGSN TIPE3 DYRK3 UQCRQ NCAM2 JAG2 NR3C1 SLCO3A1 TOR1AIP2 CDK9 SYCE2 INTS9 RMI1 GMCL1 FOXP4 CELF1 PCDHB14 TARBP1 PLEKHG1 ERC2 TCERG1L AGRN NRXN3 IL18RAP TEAD3 FAAH SLC6A17 SEL1L MYEF2 EFCAB9 PPP1CC TUT7 TULP4 MPPED1 TRPC3 PSCA BTBD1 SCHIP1 IFNGR2 FOXM1 CGRRF1 NMNAT1 MYO18B PDGFA SCUBE1 HS3ST3A1 RAB11FIP2 FYTTD1 OR2V2 DCAKD ITM2C SOCS1 PDZK1IP1 SPOCK1 ADAMTS2 RBMS2 RETREG1 KIF26A MAPK10 TRAPPC11 INTU RFC3 TENM3 HES1 IRF5 CHD7 CDH7 STAG1 NR4A2 TSLIG3A MYT1L ASAP1 IMPG1 TTLL6 MDGA2 POLDIP3 TMPRSS5 CCDC9 ZNF385D CHRM3 PDE4C ADAD1 IFT88 PKDCC RAB5C EOMES GALNT8 DOCK4 TTC3 PLVAP WDR86 DNMBP RARS2 SSBP1 PPM1M CALCOCO2 ELL RAB43 SLC44A4 UQCC5 ZNRF2 KIF1A TDRD10 GMPS VWF GRID1 SF1 GPR132 CD14 PRRX2 PROSER2 MSRB3 GNG7 NPY5R GRK3 SLC22A23 TMPO FOXN3 RBBP8 TMSB10 KLHL1 FAM135B RRP7A PI4KA COL9A3 BABAM2 JAZF1 ZNF804A IQSEC1 SPTSSA SCN8A LSM8 OVOL2 SDC1 ADGRB1 DZIP1L RANBP9 N4BP1 PTPN3 CHODL NEBL ASCC3 DNAJA2 GADD45B SERTAD2 DNPH1 STK4 PTPN11 CDH18 GALNT16 RPL3L DHX29 DGKH CRELD2 SLC25A13 MTMR3 CXCL13 SERPINE2 ADGRL4 HHIP TH CSMD2 STC1 PBLD EFCAB11 RNF222 ST3GAL5 UBR4 PLEKHB1 BCKDHB SPTBN5 SLC16A9 CD2 CCDC69 SLC47A1 RXFP2 MTA2 GM2A LRRC7 CCDC127 FASTKD5 CDK11B FRMD6 RAB28 SYT10 ALG5 CDH23 TAS1R2 TICAM1 ABCA3 ATL3 IQCM LCAT IZUMO2 RPS6KA1 ISL1 PRKCH UCHL1 VSTM2A CD209 FRMD4A RIPK3 AKAP12 ABCC10 IQCF5 CHMP4B FRY XPO4 SLC66A2 GOLGA4 CDK19 CKB CAMKV SP3 GJA3 GASK1B NOL11 CRACR2A MRPS35 TMCO4 ZBTB10 NDUFB1 CHCHD5 CARF MB MAP3K5 FBLIM1 XIRP2 EDNRA NSG2 GALNT13 NFIB SIGLEC15 LRP1 JRK NINJ2 CTSA SAMTOR ROMO1 HPCA RCOR1 MBOAT1 SLC37A1 ZNF580 HOXD1 PAK5 KCNMB2 KIRREL3 CCDC39 RB1CC1 TACR1 RINL TMEM192 TNKS KAZALD1 ZFPM1 CRAMP1 ZBTB20 PLB1 TESC INAFM1 RAD51B HRCT1 JMJD1C FSTL4 CSMD1 CDC14A INHBB CENPC HSPH1 TGFA GLRA1 CINP KDELR2 MMP16 NRN1L SERTM1 RBFOX2 HCN1 NSG1 AJM1 SUCNR1 DLD DAB2IP GLI3 FBXO15 PPP2R3A LYPD6 FZD1 RESF1 PDE5A PDP1 MAD2L1BP ZNF365 SYNDIG1 RARB PIK3R3 IZUMO3 MCPH1 TMEM243 CYP1A1 RIN3 PCDHB11 MEGF11 KAZN TIMM21 SENP8 GUCD1 ISY1 CRYL1 OR52E8 TMEM117 RP1L1 MLN BTBD8 CPEB1 NCOA1 TBC1D5 SLC38A9 ABCA13 ZDHHC18 THSD4 CCDC171 CD164 CDH11 NDUFV2 PEDS1 DNAH5 EDC4 SNX13 PLAGL2 SCP2 WNT3A SPEF2 HARS1 POPDC3 GLRA3 NCAPG LPP WDR55 PHOSPHO1 PRRT4 SNX7 DHX8 ZNF354A GOLIM4 JADE2 KIFC1 CCL2 UBE2D1 SYNPO2L ZNF521 GGT1 MICAL2 MRTFA RNF208 NELFE BBS7 SLC52A2 ASB13 DYDC1 SCAI RALGAPA2 PXN FAM3D SLC35D1 COL11A2 PARP14 SGCG ABR ZNF648 PARD3B TULP1 SRP72 DOLK ADAMTS3 COA1 TCFL5 IGSF11 ROM1 TARP ITGA9 MS4A13 ITGA1 PRKCSH OXR1 PRPF18 AVPR1A RIC8B SPATA18 RWDD3 PRLHR DEFB115 ARHGEF5 NOAZFP PABPC4L JOSD1 IL2RA LIPG FTCDNL1 MYO1B PLTP SNX10 PWWP2B DACH1 KDM6B CDH6 PTK2B TBC1D30 RAPGEF2 ATP12A TSN NOL4 GABRG1 TMEM98 PAH GSG1L HTR4 METTL14 CES5A LEMD3 GLB1L3 CFAP299 LURAP1L TMT1B VTI1A POU4F1 MIB2 PARG RASSF3 ADAMTS12 KIAA0825 HSPA4L PDE9A ITGB2 GTF3C6 TMCO6 FKBP8 CNTN5 ZNF227 SLC28A3 DRC1 BPIFA3 SBSPON USP25 SLC2A3 ANGPTL5 PSMB10 NKX3-2 WDR97 SERPIND1 ZCCHC24 EFCAB14 FSIP1 ITGB1BP1 AQP8 SCAF4 ANKS1B ATG5 CPSF1 LPCAT1 NT5DC2 RB1 RBM15 DEF6 ARHGEF26 OSTM1 ZNF596 INPP5A SLC35F4 GBP4 TFAP2E MYOZ1 LMX1B GLI2 EPHA2 CCDC126 ANXA6 AGMO TCF12 PLCL1 GABPB1 UHRF2 ERG CPM RPL26 PATZ1 DNAJC10 MAIP1 PTPRU SERHL2 NYNRIN VSIG10L2 PPARD CFAP126 HSF1 STARD3NL ELMOD1 CLSTN2 EPHA5 CLK4 RUNDC1 LDLRAD4 PRKACB IQCF1 ZFP64 PIK3R1 TXLNB ARHGAP1 ZNF554 KPNA5 GALNTL5 GIGYF2 ARIH2 MNS1 IL12A PRDM1 GOLPH3 GSAP CPT1B NRG3 GJB6 PHPT1 TMEM50A FNDC5 UPB1 TJAP1 SNRPN GATA5 RAPGEFL1 NVL ABI3 FBXL6 TSSK4 DMRTA2 GREB1L LIMCH1 DCAF8 LECT2 HADHA AUTS2 PHF21A STARD13 GABRD CDH10 LPAR6 CABIN1 RPTOR DYM KLF17 KXD1 LSM12 PCDH18 ODC1 DMRTC2 TAF4 RPAP3 RNPS1 SLK SSBP2 ADO LTBR SCMH1 COX18 SYCE3 GCDH CNOT6 PEX14 ECI1 SDR39U1 METTL24 FA2H ALOX5AP TRAPPC9 ERICH1 NECAB3 DISP1 SNAPC5 KHNYN STX16 TLE1 FAT4 SUSD2 PCDH17 POPDC1 MAST2 CHRNA7 BMP2 AQP7 EPHX3 SETDB1 CYP2B6 FHIT CDKN2A USP37 BAZ2B MYT1 ADCK5 SLC16A7 SERPINA6 COMP ATG4C MKRN3 FXYD6 MICU1 PREP HIF1AN CDH12 SNRNP27 CHAF1B GTF3A CACNG2 SLC22A16 UBR1 P4HA3 RGS3 CRHR2 FCHSD2 PTCH1 ZNF169 GCLC FOXF2 CISH CAD RCL1 ZCCHC3 TM4SF4 IL4 BCDIN3D PEA15 CEP170 UBE2Q2 DND1 CREB5 RAP2A RABL6 PGBD5 RIBC2 AHCYL1 POLR3C WDTC1 TAFA2 TRIM66 PIP5K1B STIL FOXL1 MBD2 DLGAP1 SH3BP5 PACSIN2 PEBP4 DPP6 TRIM65 B4GALT3 ACAP2 AGTPBP1 TANK MTUS2 RUNX1 ARNT SFT2D2 TERB2 FZD3 ZNF469 BLOC1S4 UBE2F DDRGK1 IL16 SHB MTUS1 MKLN1 DGKA MCFD2 BCL11B CD276 DZANK1 SLC16A1 GDF10 TBC1D16 CPNE4 CD70 MORC3 DGAT1 HECW1 GALNT12 SLC14A2 PRIM2 NR2E1 USP28 CUL9 TNPO3 ZC3H8 ASTN2 ZNF536 ANKRD50 DPY19L2 ABHD17C ZMPSTE24 CELF4 ITGB8 NIFK LUZP2 CUX1 TES FLRT2 TMEM54 MEOX1 TRAF3 RPS19 PPP1R36 SMYD2 OXCT1 NHSL3 EN1 STIM2 POU3F3 SPPL2A NDUFB8 SAP30L CTNND2 CEP192 NBEAL1 LARGE1 PTPN9 ANXA3 NOX5 KCNA10 NEU1 PHYHD1 SVEP1 GJB2 NSUN3 ZNF226 TCP11 ZFYVE28 RBM39 OTUD7B SEC31B PRTG GPHN HOXB8 SIX3 XKR4 DMRTA1 GRIK5 AMD1 KCTD19 SAR1A P3H2 TMEM132B NRF1 CASP4 ABI3BP KYNU CPSF2 DOCK1 EPHB1 SLA CTPS1 TRIQK MED10 ZBTB35 FBXW11 STT3B COL14A1 ZPLD1 BACH2 HS2ST1 CHRNA6 GDAP1 PPP3CA KCNJ3 SRRM4 RHNO1 REEP1 SEM1 AMOTL2 MSRB1 MAP1B TMEM108 RNF112 DMTF1 RNGTT UBAP1 CNDP1 ADGRL2 RBPMS2 LRCOL1 MTF2 ANKRD9 LALBA USP3 HELQ KIAA2012 KCNN2 SLC25A45 RAPGEF6 FIGN CACNA1B SOHLH2 CXADR ANXA2 LRP5 TM6SF1 RGS8 GPM6A PCDHA13 C1QTNF7 E2F1 HEXIM2 MX1 MGMT PCDH9 TOX KY DAAM2 STK39 SIRPB1 LHX8 STRN4 PRR16 OR5L1 ALG10 NUAK1 SPAG16 ACAA1 KBTBD3 CBR3 AMN TEAD2 KIF3B EXD3 HRAS RBP7 KIT KITLG UQCC1 SIK2 SH2D3C NUB1 GP9 KCNJ4 CCDC82 ZFHX3 FOSB ASCL1 LAPTM4A CEP112 RIPOR1 CA10 KIF6 SCGN PRSS27 FRMD8 ST18 RETREG2 TENM2 LRRC8C IFNGR1 CTNNA3 VARS2 ZMAT2 GYPC TMPRSS11F MMRN1 SUB1 OR1K1 ITPR2 FGF10 TULP3 SLC30A8 KMT5B SLC2A5 AK2 CACNG3 GSTM1 ZKSCAN2 ZMIZ2 TIMP4 SYNE2 CPZ TRPC7 RABL2B DNAI1 FOXI3 GBE1 ANKRD34C PRKCE DIP2C ZFP42 ACTR3 TM9SF3 SLIT1 ANKRD17 MAN1C1 TMED7 GATAD2B SLC5A3 SPAM1 ANKRD26 PRR18 ZNF592 MORN1 HERC6 EPN2 THAP2 ARAP3 SLC9A3 SLC26A3 KCNIP4
Column: 12864_2022_8512_MOESM2_ESM.xlsx-Table_S8_-_PBS_4-Table_S8_PBS_PSGs_detected_at_the_empirical_99th_percentile_threshold_level_by_comparing_Nigerian_cattle_vs_African_zebu_and_outgroup
Caption: with an average of ~ 4.87 × depth coverage that ranged between 4.33 to 6.**2**  Additional file 2

Paper: PMC9012019 (part 2 of 2)
